Paper: PMC11574242 (part 2 of 5)
Gene lists read by software from the paper's tables and supplementary files (Rummagene). Names were converted to human gene symbols, whatever the organism studied; row order is not kept.

Column: 41598_2024_70455_MOESM5_ESM.xlsx-up_CRA_vs_HC-Unnamed_33
Genes (1900): WDFY3, WSCD2, FOSL1, SPATA16, PDGFC, CR2, ABCA1, PLCB3, STK10, IMPA1, DHX35, USP24, PKIA, TRIO, PIK3C2G, WFDC2, AGMO, PDE1C, AGO2, PLCB1, KCNIP4, BLVRB, NRXN1, FAM169A, SLC13A3, TAFA5, UBE2QL1, ZNF609, MUS81, IFRD1, TP53RK, ZNF573, YIPF7, SLPI, NCALD, RAB1B, AOC3, DYNC2I2, MRPL48, FIBP, FGFR1, SEMA3D, ATRNL1, SLC45A4, FANK1, TBX10, KIAA1328, TSHZ1, TRIP11, HS6ST3, UBASH3B, SLCO5A1, PRKCB, BRAF, MTHFD2L, CHCHD6, FOXP2, SMIM21, KCNE4, LRRC9, DMD, ASIC2, NSG2, CLPB, COL6A3, BBS9, EFNA5, CPNE1, STAG1, OMP, DLGAP1, PHKB, SLC22A8, ATP8A2, GAL, XKR4, WDSUB1, CPEB4, EARS2, IFT27, ZBTB3, RBL1, ARHGAP40, MGAT4C, NETO1, KHDRBS2, LRRC8A, EFCAB5, SPINT3, SUMF1, CLMP, TSKU, CHST11, TMEM260, CPB2, TUBA3C, SLC9B2, B3GLCT, ST13, ABTB2, PTGFR, ASTN1, CDK8, LIPT2, TBCE, MYH7B, LIPE, TSPAN7, GNGT1, ESRRA, STIP1, UNC93B1, SSH3, DIPK1A, IL36R, EIF2S2, EYA1, MAP6, ADH1B, POR, WNT11, RUNX1, MARK2, MAP1LC3A, IRAG1, EPHA6, CHRM1, TBCEL, FOLR1, NANS, C8orf44-SGK3, ZSCAN31, LAMB4, RGS9, BATF2, TFEC, BRF1, KYAT3, SRSF6, KCNH7, OCSTAMP, RPN1, MX2, ADAMTSL1, LRRC7, MSR1, ZNF610, CNTN5, CFAP95, PNLDC1, ANKRD13D, WDR41, ZSWIM3, KCNQ5, BBIP1, EYA2, ESRRG, NUP210, KYNU, RFX4, DRAP1, CDH11, MYO16, PAPSS2, CORO7-PAM16, ZBTB49, ARRB1, DNAH6, TRAPPC8, DSCAM, LRBA, DBNDD2, RNF2, KLHL22, ZPBP, COG6, FBXO22, GNG2, KIF26B, MPRIP, FRMD4B, SMOC2, RFT1, VPS52, ECT2L, HNF4A, EIF4EBP2, NIM1K, DIS3L, ACTR5, SF1, LRTOMT, PLCG1, ASIP, HTR2C, AKAP19, UGGT1, UBE2W, LAMA3, RSU1, FAM13A, MRPL33, CCDC91, GNG3, TRIP12, SLAIN2, MCTP2, TCIRG1, GALNT9, MEGF11, RNF185, NUMA1, CABP2, DDX31, GBP3, RBBP7, DPF2, KIAA1958, PDE7B, PKHD1, GPRIN3, RPRD1B, ADAMTS18, PTPRS, LCLAT1, CDK15, ZNF143, ZBTB20, LAMA2, EHBP1L1, FRMD4A, FBXL7, PRKAR1B, RTKN2, PLEKHB2, CERS6, MAP3K3, FARS2, ABL2, ATP6V0A1, SYNE2, PREX2, PRKD1, ANKRD30A, MLKL, PIK3C3, CSMD1, EMCN, DLK1, CHST9, MYO1B, ITIH5, OR7D2, CD96, SCAND1, CELA2B, FRMD6, ATG14, ERG28, PRPS1, HVCN1, TTC17, RASGRP2, ZNF487, ATP6V1H, RXRA, ARNT2, NOMO3, TTI1, THSD7A, TMEM150C, PPFIA1, PPP1R3F, RUFY1, BAD, WFDC6, SLC22A23, PSMB2, VSTM2L, TAF6L, AAR2, RAB6A, GADL1, AK5, VWC2L, MYO3B, FAM168A, PC, GZF1, SF3B2, PRPF40B, LIPT1, KCNU1, RAD18, RPL27A, SLC38A1, DMXL1, CATSPERZ, KLRG1, CDH4, QTMAN, TMEM132C, POLR2G, TRIM25, EIF6, CTBP2, AMFR, PHOX2A, CACNA1E, CDK7, GDPD5, CPT1A, MYEOV, TCF4, SEMA3A, MYO5A, CAPZB, DSE, ANTXR1, CHRDL2, CLNK, CATSPER1, SYT12, PRTFDC1, OTUB1, DPM1, CCDC93, MGAM, NDUFV3, ATP9A, IGHMBP2, IQCK, DNTTIP1, PATJ, BLTP3B, HHAT, NRG3, LRCH3, SORCS2, NDRG3, ZNF407, ZCWPW2, ZFPL1, PPP3CA, TOP6BL, SPAG4, ANXA13, EPN2, MAP3K8, RNF144B, PTPRK, SLC25A45, RMDN2, ROBO1, ACSL6, ABLIM1, ATL3, ACACA, RASA2, FAM216A, SLC3A2, SYNE1, PARD3, TMEM223, GTF2IRD2B, TANC2, ESRRB, PCCA, TSPAN1, ADCY10, BRCA1, TP53INP2, ITGA11, ADAMTS3, HECW2, MAP3K13, SAMD8, STON2, SEC14L1, DNAJA3, RCE1, SLC66A3, TIAM1, MAP4K4, HOMER1, TRAPPC13, IL11RA, FAM50A, MDH2, COL8A1, LTO1, KAT5, SNX3, SPIDR, LAMC1, CCDC186, TNPO3, LNPK, ARHGAP28, COA4, CNTNAP4, ADARB2, PPFIBP2, ATXN7, GNB4, B3GNT6, WAPL, MEI4, ACSS2, CPNE4, FAM124A, NUP205, NRXN2, SLC25A12, THSD4, LRSAM1, NFS1, TMC7, RYR2, ZDHHC24, NPAS4, OSBPL6, AK8, ZBTB44, ARL2, RAD9A, VOPP1, CDNF, HPSE2, C1QL3, OSBPL11, BPI, LGALS12, PPP1R16B, TMED10, KRTAP5-10, ANKEF1, CAPN5, CD200, MRGPRF, SH3PXD2B, ATG2A, DCUN1D3, PAK6, WFDC9, VPS13B, MROH2B, AQP8, KIAA1755, PDE10A, TBCD, NAA40, B3GNT3, PCSK9, TAX1BP1, ADAMTS20, ASTN2, SLC4A10, NDUFV1, MYO5B, DDX10, CPA6, MAP3K11, ABCC2, GRAMD1A, EXOC4, ANKFN1, PLXNA4, NTM, PLCD4, AHCY, OTC, KCNN3, CYTH3, RIN1, BCAS3, SLC25A16, FHOD3, TRIM14, NEURL2, PPM1L, CHN1, STAT3, KCNJ6, REXO1, ACADL, ERG, UBN2, ANKS1B, KRTAP5-8, VPS8, G3BP1, MARF1, ABTB3, GLYAT, SNX18, ZNF875, TMEM132D, LPIN3, CTTN, SHANK2, SEMA3C, CELF5, PRR4, PDZRN4, SKI, ABCA4, AUTS2, NUP37, PCLO, CUX1, CAPN8, NUP210L, CCDC88A, GMCL1, CLEC5A, STK4, LPP, HSD17B4, ALDH1L1, MAJIN, NLK, LRRC2, KRTAP5-7, P2RY6, ERGIC3, HECTD1, SPATA2, PXDNL, DZANK1, TMEM184B, HSPG2, ADGRA3, CACNA2D1, ZNF736, KIF21A, TMLHE, MAP4K3, ANKRD62, LANCL2, COL28A1, RCOR2, DHCR24, IL1R1, ARSH, TNS1, PRDM2, GRIN2A, DAW1, PREP, PAWR, ACY3, SDSL, GFM1, USP50, FBXW2, GNA14, FOLR3, IGF2BP2, ADCK1, INPP4B, RTTN, MATN4, ACVR2B, CHL1, METTL25, PAK2, CCDC102B, DACH1, CAMTA1, AFF1, CAMK1D, NADK, FAT2, RBPJL, DNAJC6, AZIN1, DENND1B, AOAH, CDK2AP2, FITM2, RERG, KCNS1, WFDC13, UCP3, RBM26, PAAF1, P3H2, TGIF2-RAB5IF, PVR, POLA2, LYPD6B, NDE1, IL18BP, TDRD9, MYT1L, KCND2, CFB, SCGB1D4, PGAP4, SH3RF2, CDC42EP2, GRID1, GRB14, ATXN7L1, RGS6, DYNLRB1, HFM1, RAD51B, PTPRM, CHD7, PACRG, F13A1, ST7, DCC, FGGY, NCOA5, GTSF1L, ATP10B, ZNF697, PPP1R14B, UQCC1, NEU3, WDR74, SLC39A14, SLFN11, NTN4, PPTC7, DIS3L2, SPOCK3, PRDM15, ASAP1, HNRNPUL2, C5AR2, PCDH9, PLD1, MARK3, ZNF326, YWHAB, ITK, TBC1D4, BRINP3, TMEM178B, DMAC1, MCTP1, R3HDM2, MAP4K2, NDUFAF6, GRIK1, TNNC2, FAM107B, MPHOSPH8, BBOX1, MACO1, STX12, RILPL1, DAGLB, AHNAK, MYH11, RPN2, MEIG1, LRRN4CL, MYO10, SEC14L5, LIN7A, RBM4B, TMCC1, MMP16, ADH4, CCN5, DNAJB13, SNX15, CORO7, L3MBTL4, SGCZ, SARNP, TGIF2, GPR137C, DCLK2, XPNPEP3, KCNK2, GPC5, NFASC, SAMD12, SPATA22, SORBS1, ALG13, GALNTL6, SORCS1, PLAAT3, C8orf34, EPHA3, SLC12A2, SLIT3, SPATA9, GALNT14, CENPP, PCMTD2, COL21A1, CTDP1, TUBGCP4, CDK5RAP2, PTPRF, ADAM2, MPP7, PCDH7, NAALADL2, PPP1CA, MED12L, MRGPRD, C1RL, R3HDML, C11orf24, DOCK3, ATF7, ADGRF4, RARB, TMOD3, CEP20, PPP6R3, AKAP9, ELL2, CARNS1, ARAP1, SI, PLEKHB1, LCT, CRHR2, KLHL4, SLC4A5, TMEM108, VPS13D, MDGA2, CTNNBL1, SGCD, COMMD10, PTPRB, TENM4, LRCH1, INTS6, GPM6A, NFATC2, MOGAT2, CLEC16A, ACER3, EFCAB9, LIMCH1, CLCF1, STOX2, SNX21, FNDC3B, SMYD3, COG5, DPP3, RPS3, SPCS2, JHY, TTLL5, MS4A13, HECW1, ERI2, OSBPL10, PTER, COBL, CNOT9, ITCH, GBF1, CNBD2, CMIP, C2, INO80E, KCNE3, CHMP3, PHF20, SERINC3, TBC1D30, GPC6, TEAD1, ENOX1, ZC3H6, EHBP1, PLA2G1B, RBM20, RRAS2, HPS4, OR9Q1, SLC20A2, DPP6, ALDH3B1, WDR72, LRRC4C, TECR, BTG3, OLFM2, INSL4, DRD3, ZDHHC21, RNF103-CHMP3, CKAP5, MALRD1, DYTN, CRIM1, MGRN1, TSHZ2, CLCN6, CALN1, CTSW, PXMP2, PAQR5, NPC1, SOX6, UBR4, CFAP58, WBP2NL, PGLYRP2, FBXW7, KAZN, SHROOM2, LDB2, IL1RAPL2, TOX, HIP1, HSPBAP1, DGKI, PRKCZ, STMN4, TC2N, ZCCHC4, FADD, EVL, CDS2, ARHGAP30, PABPC1, ROMO1, MTCL1, SPTLC2, STK17B, UBXN1, IL33, TENM2, PKD1, RBM14, SYVN1, GRM3, SYS1, MTMR7, RIMS1, SPAG16, NUDT8, STX5, SPTSSA, ATG3, TTN, SH3TC2, HMGCR, GALK2, EPB41L1, TNR, CREB5, TBC1D10C, FMNL2, ASAP2, SIVA1, GPD2, RTN3, BMERB1, GOLM1, TAF3, DUSP22, PPME1, A1CF, CBLB, RGS22, U2SURP, ST6GALNAC3, DOCK1, SCML2, PLSCR1, KCNK7, NPHP1, BRMS1, DNM3, PLOD2, KCNS3, SCN7A, SGK1, PTPRT, FSBP, SERPINH1, UQCC3, SLC9A2, COX10, ADAM9, STK32B, COP1, HNRNPA1L2, KIF13A, FABP12, TMEM52B, ZNF507, TRPC6, CSTPP1, FAM186B, TBC1D15, HACD2, TRPS1, TTBK1, POU2AF2, POPDC3, ARHGAP24, MROH8, MYL9, EHD1, DDX60, HACD1, SAMD5, JMJD1C, BLCAP, ZNF438, SPDYC, TIGD3, HIVEP2, HMCN1, EXPH5, RBMS3, ESPN, SMC6, KRTAP5-11, BANF1, PYGM, RGS14, TOX2, DAPL1, GTSE1, SLC22A9, TGM2, FER1L6, SGK2, CEP128, OCA2, GDAP1L1, CDCA5, TMCC2, GABRG2, FGF10, CRY2, RIMS2, ZNF423, SLC35F1, DNAJC5, PIR, TOMM20, KLF10, BCL2L14, LAMTOR1, RBM14-RBM4, PTPRD, CCND1, USP12, SHH, DGAT2, AIMP2, SLA2, WFDC3, CSKMT, POU6F2, PGM2L1, AGBL1, TMEM212, JPH1, GTF2B, NCOA6, PTK2B, TBC1D7, SNTG1, CHMP4B, FERMT3, PPP2R5B, RABGAP1L, AFF3, TRPM3, UMODL1, SBK1, HLA-DMA, CHD6, NALCN, NUDT22, BCL11B, FBXW8, WFDC10A, FOXP1, RBMXL1, CDH6, FEZ2, TMEM134, RBFOX1, EPB41L2, SLC7A6OS, STEAP1B, PACS1, GSK3B, CACNB2, FGF4, KPNA7, ITGAE, WWC1, ATP9B, KIR2DL4, WDR64, CTPS2, CST6, CLCN3, LRP2, AKAP13, XKR6, SART1, PAPPA, DCP1A, PYGB, NXF1, SMS, CD46, SLC25A23, ANO1, MAFB, EPHB1, BCL2, ISM1, ADAMTS12, ADGRL3, ZNF536, WDR37, SIAE, ABCC8, HMGB1, RAMP3, WWP1, CAPN1, COA6, CDH22, STARD10, TFAP2D, MOXD1, FHIT, ACOT8, GCN1, SYN3, OTUD7B, LRRN3, PTPN11, MPV17L, C10orf90, PBX3, AHDC1, GTF2I, FAU, C1orf87, CHST7, UVRAG, RSBN1L, POLB, ROCK2, KANK1, VIT, TAF1B, CATSPERH, CPED1, PDP1, PTPRG, WDR11, MTA2, MYH13, TMEM17, TPRA1, FLRT2, XPR1, DRICH1, SPATA25, PSD3, CLPTM1L, SUGCT, URB2, MAN2A1, ACSS3, MOB1B, HIPK2, ROM1, EPB41L5, VGLL3, NUGGC, ELAVL4, NAALADL1, C12orf75, FBXL13, GPHA2, UBAC2, FAM76B, SAC3D1, USP32, C2orf15, PCDH15, SEMG1, TP53TG5, ZRANB3, SLC8A1, METTL16, IGFBP7, SEMA6D, ABCB10, SLC16A12, EYA4, SEC23B, MTOR, ZNF845, PRKN, SART3, GRAMD4, CPA1, EPPIN, GLIS3, CCNY, ENAM, MYO9A, USH2A, STXBP5L, EIF2S1, SERTAD2, RHOH, CCDC88B, TRMT5, POLR1A, STAMBP, DIAPH3, KIF16B, MNMIP1, CDH12, IQGAP1, SRP72, COL13A1, PKIG, ANGPT1, NRK, RNF168, VWC2, PITPNM1, MYO1E, STX8, RBM4, MRPL21, PLEKHA7, TSNARE1, ABCC1, LRRC42, RANGAP1, AVEN, TBK1, ATP2B2, SRBD1, COL25A1, SEMA5B, MRPL37, SLC22A6, P2RY2, DSG2, EMILIN3, FILIP1, PARP11, SACK1C, RELT, AIDA, EXT1, IFI35, CCDC171, SPINDOC, PCED1B, SRGAP1, P2RY14, CLBA1, DYNC2H1, KIFC3, CDA, LRRC74A, TCF7L1, SCEL, ADGRG6, CSNK1G3, ZNF273, NCKAP5, TAF4B, ZNRD2, PDE4D, SBF2, LSAMP, FAF1, ABLIM2, ANPEP, ZNF114, NCOR1, ZDHHC14, ARHGEF17, ABI1, FGD4, SHISA6, EHMT1, PTPRCAP, WFDC11, ONECUT1, DEFB108B, TMEM232, PTPN12, USP31, LINGO2, TBC1D2, PELI3, ADAM22, KLHL35, BPNT1, SAMHD1, FOXO3, LXN, TASP1, VPS13C, MORF4L1, NT5DC4, NEDD4L, TBC1D5, EIF1AD, CYB5R5, CHCT1, NSMCE2, AMPH, C11orf68, OGDH, ERCC6L2, CFAP47, HEATR5B, EPPIN-WFDC6, TMEM130, LRRK2, MMP24, ZFHX3, CRACR2A, KLF13, FLCN, RNF121, FAT3, SLC39A11, YIF1A, TGFBI, ARHGAP6, TPBGL, ATP8B1, FBN1, GTF2H1, MPZL1, CEP295, LEPROTL1, TTPAL, STAG2, ATP8A1, SHROOM3, RALY, TSPAN2, TIAM2, BPNT2, MAPRE2, OR2AT4, GPR152, CFAP221, IKBKB, ZMYND11, BLVRA, MITD1, VAV3, FYTTD1, PDE2A, CHKA, SLC22A25, ERICH3, XRRA1, WASF1, CDC42BPG, SCFD1, TGFA, CFL1, BRWD1, NRF1, CNTNAP2, CDIN1, RFX2, YEATS2, ELFN2, ARHGAP22, SCGB1A1, STK32C, FOXJ3, KDM2A, CCDC127, CCDC69, CRBN, CEP250, C11orf86, SRPK2, TNRC18, FGF3, ROR2, GALNT13, SRC, CELSR1, POLR1G, USP34, CA10, ZNF429, RAB5IF, NRG1, GRK2, VAMP4, ZNF783, WWOX, MED25, KLHL42, GMDS, TRAF3, BICD1, FLT1, RALGAPB, ERBB4, BLTP3A, PIEZO2, PBX1, HRH1, AP1S3, PTPRN2, TMEM40, DGLUCY, ABCA12, CECR2, LATS1, GHRH, GRM5, DNAJC4, ARL13A, MTUS1, ASPA, PHETA2, SACK1D, NADSYN1, YAP1, WNT3, MCU, KLHL24, STAT5B, ZNF195, NPRL3, PRKG1, TRAPPC9, MRPS23, DHCR7, SPAG9, DIP2B, CORO1B, GSTP1, SLC29A2, DRD2, SHQ1, ZYG11B, ANP32B, CADPS, NEBL, WNT7B, TRAT1, LHFPL3, ABAT, HERC1, MYRFL, GDF5, RNF169, MAGI2, RASGRF2, KCNMB2, SDC4, EML3, GALNT11, SIPA1L1, N4BP3, ITPR2, DTNBP1, CCSER1, SELENOM, DUXA, MKLN1, NKAIN2, ABHD13, HMCN2, GGT7, ANAPC15, KIF13B, KIF6, PROCR, DOCK10, M1AP, EDEM2, CCDC3, SLC32A1, NALF1, UBE2R2, SLC2A9, STXBP5, HDAC9, C2CD3, TMEM38A, DYRK2, RAD54B, NAAA, BBS1, ZFR, NEK10, NPIPA5, AFAP1L2, IL15RA, SND1, PIGT, SYT1, POU2F1, EP400, MOSMO, ARHGAP26, GAL3ST3, BBS4, SLC35H1, WFDC8, SNX29, NAV3, PDIA5, CYTH1, RGS3, FRMD5, DOK6, MSI2, EEF1G, EXTL2, FAM135B, VTI1A, IL1RAPL1, CD248, TENM3, AASS, VPS45, MMP9, ICA1L, CTNNA3, ZNF699, ANKDD1A, GULP1, LRP5, SLC2A10, DNER, TMOD1, NLRP8, TMEM117, NOS1AP, EPCIP, RHOD, NFATC3, ALDH3B2, PADI2, MSRA, MRPL49, LHFPL6, PGAM5, WDR19, MON2, SH3BP4, ZNRF1, SSH2, MS4A10, ADAM12, INPPL1, JPH2, OR8H2, SOCS5, NDUFA9, MACROD1, ACTL6A, P4HA3, GPHN, FGD6, CNTN6, RFLNA, FBN2, FKBP2, PRKCE, MTCL2, IMMP2L, DSN1, FAH, FGF19, LRRC32, HNRNPUL1, GSS, VAT1L, DCLRE1A, PPM1A, FSHR, CAV2, ZHX3, RTN4, CSMD2, SLC22A24, DENND2B, BACH2, PHACTR2, WFDC12, CFAP210, GYPB, CPAMD8, TEX264, ROBO2, SGK3, TMEM151A, TRPC4AP, DCLK1, HGF, PARM1, PAG1, MAML2, PGM1, AP5B1, DYSF, C20orf173, KCNK4, EFEMP2, POLD3, IGF1R, NEGR1, PDE6A, BFSP1, LMO7, EXOSC7, RNF130, PLAAT2, TAS2R14, NUP133, ZKSCAN2, MFN1, GAB3, LRRFIP2, REEP1, TAF1A, PCBD2, ERCC1, PDZD2, DLG1, PRICKLE2, CSE1L, UBE2C, RFESD, CABIN1, PRX, PCNX3, FAM241A, TOP1, CNKSR2, VPS51, PTBP3, PLEKHA5, BTBD7, PI3, STS, GRM8, ABCA13, YJU2, FAM3B, YWHAE, ERC2, SEMA3E, GANAB, UGGT2, RBM39, SLC22A11, FXR1, ESR1, GRM7, BSCL2, CNIH2, SLCO2B1, EMSY, TYW1, PLCE1, ZNF33A, ERI3, PANK1, ABL1, SPINT4, NME7, SLC12A5, INTS5, STXBP6, NMNAT3, CCDC77, RELA, MTUS2, CUX2, FMR1NB, EYS, PDLIM5, CC2D2A, BRME1, DAPK1, SUCLG2, SLC22A10, CTNND2, FAM89B, CHSY3, EIPR1, THAP12, ST8SIA4, MAST4, APLF, CREBBP, CEP112, SLC10A7, LCOR, DPY19L3, MANBAL, GGA3, COL4A6, LRCH2, TM7SF2, TOMM34, ERC1, LTBP3, ACOX1, CDYL, TPCN2, ZNF804A, TRPT1, SERBP1, PDE1A, CFAP299, PHACTR1, CTNNA2, RPS6KA4, ELMO2, KMT5B, ITGA9, FOCAD, AGBL4, TUT1, DGKB, SPATS2, PAXIP1, LRFN4, SRFBP1, RBM12, MRPL11, CMTM8, SLC27A6, DECR1, TNPO1, STIM2, KDM4C, PEX3, CTSA, ELAVL3, KLC2, FEZ1, TAFA2, HEXIM1, NR5A2, MVB12A, SH3BGRL2, SCAPER, MYO1H, LCMT1, HUNK, RS1, SERPINA5, OSER1, ZFPM2, CDH18, MACROD2, TLDC2, NLGN1, CD58, HERC4, HPCAL1, RALYL, KCNK15, LRRC36, PLPPR1, PLAAT5, ELMO1, B3GAT3, FCHSD2, PDE11A, UNC13B, GABRG1, CHCHD3, RNF128, MEN1, RPS6KB2, ZFYVE28, DZIP1, TFB2M, SCUBE2, ATG16L2, OPCML, MRPS5, TJP2, EGLN3, TTC9C, ZMYND8, RIGI, TMEM132B, IL16, POLE2, OVOL1, TTC28, XYLT1, AK9, DAB1, KCNN2, PPP2R5C, PKN2, CDKL5, SIPA1, ADA, SEMG2, KIR3DL1, ALMS1, LIFR, MYH15, MRPL30, CDC42BPA, RIC1, KRTAP5-9, CCDC85B, RABGAP1, FAT4, SLC22A12, PIGU, CDC42, CACNA1A, CD40, RYR3, CARD8, DBF4B, CSMD3, PAPOLA, CCDC87, IFT52, RUNX2, EPHA5, CDCP1, MTM1, CYFIP1, WFDC10B, PARD3B, ADIG, LRP1B, NDST1, SNX32, VMP1, FER, CCDC60, SLC14A2, REV3L, FSTL5, ADGRV1, RPAP2, NR3C1, SCYL1, ELAVL2, SNED1, CLDN16, KLHL1, RTF2, TIMM22, RGS7, NFE2L3, ERMP1, KDM7A, MAP2K5, ZNF335, TBCK, ASB8, ATP11B, SLC26A8, FLVCR2, CABP4, FOLR2, NPIPA7, PPP2R5E, PIAS2, SECISBP2L, MUC7, AKAP6, WDR7, PLTP, MYBL2, FRMD8, APIP, RBPJ, DLG2, NNAT, PRKAG2, COX8A, CNTNAP5, SLC9A9, AMBRA1, MTPAP, DTD1, ADNP, CSNK2A1, UGT8, CCS, SERPINE2, NEK7, SYCP2L, STAM, VWA8, AIP, GTF2IRD1, SPTBN2, ABCC6, CUBN, L3MBTL1, TRMT112, ACACB, RTN1, GRIK3, CROCC, ARFGEF3, PLAAT4, SCAMP2, MECOM, IWS1, ZFYVE16, POLD4, PPP3R1, CDK14, NDUFS8, SLC7A6, PTPRR, DLGAP4, WFDC5, SGIP1, ZNF334, CTSF, BEND5, ASRGL1, CDC73, VEGFB, PTK2, ZSWIM1, RALGAPA2, TMEM179B, GPR137, FBXW11, SH3RF3, ALG14, UQCR11, RAP1GDS1, NRCAM, BRIP1, GRID2, ZNF83, SPACA7, EML1, ZNF236, ANKRD34C, ZNHIT2, PTEN, SLC30A7, UCP2, GALNT2, RNASEH2C, ACOT12, FGF13, PWWP2A, LBP, AMPD3, PRDX5, BAZ2B, MTCH2, MED13, TENT5A, PCIF1, TESMIN, PRUNE2, FLRT1, SPDYA, ZNF827, LRRC1, RPS13, NUP85, RIMS4, PABPC1L, SUPT3H

Column: 41598_2024_70455_MOESM5_ESM.xlsx-dn_CRA_vs_HC-Unnamed_32
Genes (1707): UBE2B, TENM2, SLC4A5, CNNM4, COA5, UBLCP1, PCDHGC4, PCDHB4, NRG1, PELI1, EDC3, L3MBTL3, GALM, CACNA1C, UBR5, PSME4, ARHGAP15, ABCG5, SPRED2, DUSP1, YES1, SPINK1, FAM184B, KCNK3, GTF2A1L, EGR4, KLHL5, CASK, CDC42EP3, MAFB, SPATA31H1, NT5C1B, SMYD5, IRF1, SNCAIP, PGGT1B, RNF103-CHMP3, SIK3, TIFAB, HAUS8, ARHGEF37, UXS1, HAPLN1, GLCCI1, MPHOSPH10, NPAS2, XPO1, UIMC1, SAP30L, IPMK, CPVL, EPRS1, CTXN3, C1QTNF2, PPP2CA, RMND5A, ZMAT2, TBL2, RNF216, HNRNPA0, AFAP1L1, MYCN, SOX30, KIF13A, EPCAM, SNX2, FAM153A, EIF2B4, TEAD1, PIGF, UST, FEM1C, SLC9B2, RBFOX1, KIF3A, PCDH12, GPR151, CCSER1, FCRL5, MRPL53, ACAD9, SNX24, ANKRD53, TAF3, FAM53C, TMTC1, EMX1, CLIP4, GALNT14, DEMA1, RGS14, MVB12B, HK2, HTRA2, MITD1, CTNND2, SMAD5, ADI1, FBXO38, CCDC112, OSR1, GCKR, SPARC, TDRD15, MZB1, KIAA1217, CNRIP1, LRMDA, PRCD, LTBP1, FNIP1, TTC31, RMND5B, CRIM1, ANKS1B, GRK6, SRA1, NDUFAF7, REL, SEMA4F, HBEGF, FAM124B, CAMTA1, KAT8, PCBP1, SPRY4, CYSLTR1, BACH1, CSMD1, MORN5, PRELID2, ANKRD23, SOCS5, NCOA3, PCDHB6, KPNA1, SCFD2, ITGB3BP, NDST1, CAMLG, KIFC3, NT5C1B-RDH14, REV1, KCTD7, HFM1, HAUS6, TMEM131L, KANK4, AOPEP, COX5B, PCDHB7, SMIM23, FBN2, FAXDC2, CACNA1B, NOP16, MCEE, ZNF510, GRB7, CATSPER3, SKP1, FBXO11, SLC26A2, CFAP95, WSCD2, FAM228B, PCDH1, EIF2B5, NUP210L, DCHS2, SLU7, ADGRF3, SLC24A3, ZFAND4, IGIP, CDC23, KCNIP1, DUSP11, ERGIC1, HIVEP2, DYM, LAPTM4A, SH3RF2, FAT3, AUTS2, MEIS1, PAFAH1B2, CYRIA, UQCRQ, SF3B6, UNC13C, WDPCP, WBP1L, ST3GAL5, RPL26L1, NGF, PPARGC1B, MED7, PDGFRB, GRID2, DBN1, WWP2, HINT1, MAPRE2, FAM170A, PPARG, ADAMTS17, SH2D6, AGBL5, ANKRD36C, UBTD2, NRG2, UBE2H, NFIA, IAH1, TSPAN5, PPARD, STING1, CIB4, SEMA3E, CIMIP2C, CACNA2D3, ZNF331, PUM2, LDAH, CANX, RAD51AP2, ZNF438, DPYSL3, GABRP, PDCL3, CRLF3, PHEX, SOAT1, TMC7, SLC5A6, RNF150, CRACDL, USP6NL, SLC30A6, ASCC3, PCDHGB7, ANK3, ZNF346, APIP, KLF12, PPM1B, GPRIN1, UGT1A10, CYP1B1, PDLIM7, INO80B, TMEM178A, RASAL2, GPR45, KLHL35, CLSTN2, TJP1, CAPG, AVL9, ARSI, ATP7A, C5orf63, COMMD10, EVA1A, RNF181, KAT6B, OTOA, SLC4A7, MTIF2, TFCP2, PNO1, PCDHB3, ZFHX4, ADCY3, GUCY1A2, CAMKMT, G3BP1, DRD3, SGK3, SPATA18, HAAO, MEGF10, PDSS2, PTPRT, MATN3, CENPA, EFEMP1, MACF1, DYNC2LI1, RAB24, NRXN3, MRPL30, C5orf58, CCDC38, SFTPB, MSGN1, LRPPRC, IL18R1, BAZ1B, TLX3, SGCZ, ZAP70, CCDC121, FIP1L1, MEMO1, HDAC11, YPEL5, MRPS9, HEPH, EGF, RPRD1A, MPP7, SLC25A12, RAD50, RARS1, VWA3B, CDC25C, ZNFX1, OSBPL7, PKDCC, SEC24A, NMNAT2, PXDN, LARS1, PIGL, GABRB2, HADHA, HNRNPAB, TSPAN7, SPO11, NBAS, CYSTM1, STK10, EIF2AK3, POU4F3, ASXL2, KCNS3, ECSCR, SLC9A4, PTPRQ, CDHR2, KCNF1, C2orf42, WDFY3, MFSD2B, ME1, EIF4E3, GMDS, RTN4, LRCH3, PKHD1, RELCH, FRMD4A, XKR4, GMNN, TIMD4, NAALADL2, MFAP3, ARHGEF3, ZFP36L2, DOCK1, KIF3C, ST3GAL3, NIPA1, EPB41, MAP3K21, F12, ZNF513, MRPL22, ALDOB, NTRK3, TNR, CALB1, KLHL3, PCDHB12, LRRTM4, NEUROG1, SPAST, ZNF609, SPATS2L, PCDHGA6, ATP5MGL, ANKHD1, GGCX, TYW1, PLGLB1, ATP13A4, PRR16, GPATCH11, SUSD6, ARID5A, FAM53B, U2SURP, ACYP2, PCDHGB1, PCDHA4, PLAC1, PCDHA3, PPP1R21, TTC27, PAN3, GOPC, VAX2, LPIN1, TBC1D4, CPEB3, GEMIN5, WDR20, TMC2, ADRA1B, SULT2B1, JADE2, TRIM43, GPN1, EIF4E1B, ADIPOR2, ITPRIPL1, NPM1, YIPF5, TRMT1L, RABGAP1L, THUMPD2, PDE7B, BEST3, INSR, DEPTOR, PCDHAC1, NCK2, M1AP, GPR137B, TMEM117, UGT1A7, WBP1, LPCAT2, TMEM132D, SNRNP200, CAP1, TMCO6, ARHGEF33, LHCGR, FABP6, CD44, ETAA1, RIPOR2, CCT4, EFHC2, TMPRSS11F, IL13, RASGEF1B, CDH23, SENP2, DCP2, KDM1B, QPCT, FGF18, SLC12A2, SLC25A13, SORCS2, GRIA1, CEBPZOS, EFCAB7, CNTNAP2, MTHFD2, SHISA6, SIX3, AUP1, HTN1, PEX13, MDGA2, RSAD2, GFPT1, IL1R1, SPMIP9, PROSER1, SLC27A6, VPS54, KIAA0825, SPAM1, GIT2, EPHB1, UGT1A6, KIAA1191, DCAF10, RGPD4, TRIB2, UNC50, AAK1, FAM13B, MOB1A, LMAN2L, MRPL33, RABGEF1, FOXN2, FANCL, PPP2R2B, TIGD6, IGF2BP1, POP1, KANK3, MINAR2, NKX2-5, GAREM2, RAB31, HSPE1-MOB4, ZFYVE9, PDE7A, PKD2L2, UCN, PREB, XDH, LARP1, TMED7-TICAM2, PLB1, THAP9, HS1BP3, PITX1, CALN1, TRPC7, SLIT1, GALNT17, MYO16, AP3S1, SNCB, POMC, PCDHA12, CLDN4, LBX2, LGR4, SULT1C3, SLC36A1, CCT7, TMED9, CA5B, DCTN1, TSPAN17, TMSB10, USP34, TRIM74, ATG12, ERG, FGF1, SEC24D, UGP2, CAPN13, NMS, ATF7IP, CDKL4, MBD5, TCERG1, SLC4A4, NDUFAF2, DNAJC18, CUX1, FOXI1, CPPED1, CRPPA, KCTD16, ROBO2, THADA, CACNA1A, AMFR, SRSF7, SLCO3A1, LRRTM2, GFRA3, UNC5A, CNNM3, SEMA4C, EIF4EBP3, GEN1, PPP3R1, WDCP, C6orf89, SND1, ANK2, TSPAN14, DNAH9, LMAN2, AMBRA1, CAP2, EPAS1, CFAP47, DNAH17, BNIP1, DCBLD1, SNTG2, KRTCAP3, ATP6V0E1, SPINK9, RPS14, FGD6, SLC22A2, FOSL2, GMCL1, GPR75, FSHR, PRR14L, STAG1, PCDHGB2, KCNIP3, PCDHAC2, PCDHA8, PAIP2B, WDR55, ALMS1, STS, SLC8A1, TICAM2, SGCD, ZNF608, ASAP1, GREB1, TACR1, B3GNT2, PCDHB14, MRPL35, ATOX1, ZNF470, AKR1D1, METTL27, HSPB8, ME3, PRELID1, LILRA4, CWC27, CALCOCO2, GINS1, CIMIP5, MYOZ3, MDH1, TOP3A, HMHB1, DIAPH1, PPP1CB, DIABLO, FBXO41, ELF2, ENPEP, TLX2, MIPEP, SARS1, REEP2, PRSS8, ROCK1, ROR1, GEMIN6, OST4, SH3TC1, FMNL3, CRAMP1, NLRC4, SLC39A9, ACTR2, CREBRF, CLINT1, LBH, NCAM2, DGKB, PRR30, SFMBT2, RNF144A, ITSN2, PTTG1, ITGB1BP1, IQCH, FCHSD1, BMPR1A, SBDS, BMP10, DNAJC5G, ATP6V1E2, SPINK5, YTHDC2, CHAC2, N4BP3, RMDN2, CHN2, GPC5, UBASH3A, CDK14, SLC25A46, PCARE, PLEKHH2, TBC1D8, CCDC69, FNDC4, LYG2, FAM228A, ROCK2, SPR, MEGF9, COG7, CENPO, NSG2, YIPF4, FAM91A1, NACC1, E2F6, COL12A1, FKBP6, IL1R2, TRAPPC12, FABP1, COQ8B, BRDT, ISOC1, HSPA9, FAM193B, PCDHA2, LMNB1, GALNT10, RNASEH1, PCDHB1, TTC23L, SP140, FOXO1, FBXO48, NEK10, RBKS, MYT1L, IL12B, CIAO1, SDHAF3, LDLRAD3, SLC6A7, TAF7, SLC25A24, IL3, TRIM54, CLEC4F, CAMK4, PREPL, ANXA6, ADD2, TMEM182, CXCL14, ASTL, NUDCD2, PROM2, CCDC85A, METAP1D, TGFA, DNAI2, DRC1, PFDN1, ALLC, TMEM132C, STPG4, CAMK1D, TNS3, BCCIP, DNAJC30, CPSF3, WDR36, COMMD1, CTNNA3, OPCML, FRMD4B, ARL14EPL, IRS2, STARD4, KCNN2, PHLDB2, TMEM108, PCYOX1L, OTOF, TXNDC9, SLC5A7, AFF3, NCK1, VWF, PCLAF, KCNG3, PPP1R12B, ANKHD1-EIF4EBP3, WARS2, KCNJ1, THSD4, GDF9, CAMK2A, MAPK10, IL17B, FAM178B, MAP2K4, TCHP, TTC32, SDK1, PDXDC1, DTNB, ZCCHC10, SPINK7, BTN2A2, CAD, ACSL6, P4HA2, POM121, SOWAHA, HMCN2, PFN4, EFHC1, FLNB, DHX57, ETF1, SLC22A4, SFXN5, SLC4A1AP, LGR5, NEURL1B, NLN, ABLIM3, NHP2, PCDHGA10, LRP1B, FSTL4, TTLL3, CSF1R, EPB41L4A, ADAMTS19, ZBED8, TSGA10, PRKD3, TTLL4, LUZP2, SRBD1, HK1, STC2, CHMP3, PLEKHA3, PPP1R9A, SAR1B, APLF, ARHGAP31, CDC42SE2, UGT1A1, GRM3, GPX3, THG1L, EML4, ALDH7A1, ARAP3, CFAP144, PDIA6, SESN1, MARCHF3, RRM2, CCM2L, KLHL4, ARID2, C10orf90, ST8SIA2, PLAC8L1, NOTO, C5orf24, CNOT4, ZNF714, THAP4, HNRNPLL, RGS6, SIX2, USP46, SNX13, POU5F1, PCDHGA1, CBFA2T3, CREG2, SLC35F2, NARF, REEP1, GLIS3, GFM1, DNAJC27, MRPL19, POU2F2, TIA1, CSGALNACT1, EXOC6B, FNDC9, UBAP1, KDM2A, CNTLN, PCSK2, REG1A, NEDD4L, EBF2, ALK, COL14A1, CPNE8, KAZN, PCDHGC5, CFDP1, NMUR2, CSF2, TPH2, RHOB, CDKL3, MORN2, NFU1, RPS7, SLC35F3, SFXN1, PCDHGA11, NAT8, PLCH1, ADAM10, EFHD1, BOLA3, YWHAQ, DDR2, SLC22A5, CA6, SLC14A2, JAKMIP2, LECT2, SLIT2, NIPAL4, ARHGEF4, TCF23, NCKAP1, CDX1, SLC26A7, MXD1, F5, CD5L, PRKN, PPIC, EFCAB6, NOL10, CAPN14, FHOD3, HS6ST3, GRHL1, IGFL4, SPINK6, HMGXB3, NREP, SLC35F6, DNAH6, COP1, NDUFA2, MSX2, ADAM17, SLC30A3, TTC6, STON1-GTF2A1L, HMGB1, HIP1, RGPD1, LONRF2, LYRM7, SLC66A3, IL33R, GRIP1, PSD2, KHK, NFATC3, SLIT3, PAPOLG, ACTL8, MGAT4A, PARP11, ABR, HIGD2A, FHIP2A, RTKN, KLHL29, LY6G5C, RAB11FIP5, WDR35, KCMF1, TMEM270, ZNF514, RNF145, ZFP1, PCLO, MCC, SMC1A, SLC23A2, PCDHA10, AGBL4, FIGLA, UGT1A8, SNRNP27, NCKAP5L, GLB1, PCDHB11, PCDHA13, HAT1, CMIP, PCDHB13, TMEM184A, DOCK2, SPDL1, ST6GAL2, SRFBP1, SOX11, CLDN14, RAPGEF6, TSLIG3A, TAF5, AKAP6, CEP120, DOK1, TMEM156, NAV1, STIL, RAB10, MKLN1, RNF10, GTF2IRD1, CAMK2B, ATG10, NEGR1, EIF3H, SCN3A, ASB15, IL9, ATOH8, RDH14, NRXN1, RNF14, EIPR1, UHMK1, PCDHGB3, PDLIM4, COQ8A, RC3H1, PRKCH, MRAS, OSBPL8, TRHDE, PTCD3, TCF7L1, LSAMP, FAF2, FBLL1, GALNT16, SMIM3, TMEM248, TIMCC, CDO1, PRR5L, PLXNA4, REG3A, ATL2, UGT1A4, CEP112, BCL7B, TPRKB, ATP11B, CFL1, NCAPH, EIF2AK2, LIN54, PPM1G, TMEM131, GAPVD1, FAHD2B, PALM2AKAP2, WDR54, PELI2, SLC9A2, DIAPH2, DCANP1, IFT172, UNC79, BUD23, CHAF1A, CFAP77, CTNNA2, CHSY3, SUCLG1, IL36R, FAM114A2, KDM3A, CPEB4, FBXL13, POLA1, ARHGAP17, ATP6V1C2, PCBD2, BCL11A, CEBPZ, PCDHA6, DSCAM, SPINK13, FGD4, SDC1, KDM3B, DYSF, TSLIG2, ZNF385D, TBPL1, DNAAF2, POLR1A, RNF149, MATR3, TPO, UGT1A9, ANKRD11, DNAAF1, ZBTB38, LCLAT1, NRG3, KCNB2, PWWP2A, PROKR1, FGFR4, ARPC4-TTLL3, ODC1, SLC1A4, TRIM50, ZNF512, APOO, LCP2, B4GALT7, ARHGAP25, C2orf68, SCFD1, C5orf52, STX1A, REG3G, HAVCR2, ASPRV1, NME5, RPS6KA2, SHROOM1, PRDM6, NSD1, TBXAS1, WWOX, TTC7A, STON1, IK, CNOT8, C5orf15, MEX3C, TMEM17, ANXA4, HEATR6, ANXA7, PRR7, PFN3, DPYD, DDX27, BABAM2, PURA, REEP5, KIDINS220, ADA2, PEBP4, COX7A2L, RBM6, PDE4D, SLC7A8, MXD3, MYOT, C2orf15, TSSK1B, TDRD7, INPP4A, STAMBP, MAP3K15, RBBP8, PAX7, DTNBP1, IDH3A, SLC24A1, CREB3L1, PCDHB15, SNRPG, HTR4, SNX32, DPY30, PHACTR1, MAP3K19, MYO1D, SLC9C1, ZNF474, BHLHE40, PCDHA5, FAM161A, MAT2A, ZFAND3, SELENOI, DDX1, DCDC2C, PALLD, ELMOD3, BMP1, GNS, WDR43, NHSL2, KLF13, PCDHB8, CD74, ARID1B, PDE6A, SERTAD2, PRKG1, CCND3, SLC39A12, TSPYL6, FKBP1B, BPNT2, DNMT3A, LARP6, CNOT11, PCDHA11, TRMT61B, SLC25A34, PROP1, NCALD, VDAC1, MCMBP, SERPINE3, LRRTM1, PPM1H, PNPT1, C1S, TMEM127, FBLN2, FAM227B, SPINK14, CYB5R3, POU3F3, EGLN3, RRAS2, PEX14, PLCXD2, TEX261, GRM5, SZRD1, FAM8A1, RNFT2, SEMA6A, CNOT6, CEP43, HSPD1, CXXC5, DNAAF10, LEMD3, TRDN, CCDC110, LSM11, SAMTOR, PHYKPL, LGALSL, TMTC2, UBXN2A, JAK2, CCNJL, CELF2, PAM, CUX2, KLF11, GABRG2, DCP1B, OXER1, THNSL2, CYS1, TBC1D9, GLRA1, SCHIP1, GRHL3, RAPGEF1, GKN2, TMED7, PRRC1, GRAMD2B, VRK2, PCDHA7, WDR27, SRP19, NR3C1, MRPS5, DLG2, VAT1L, SOS1, EHBP1, IL5, SLC36A3, CEP68, PSMD1, MPV17, ADGRL3, PCDHGB6, GPAT2, DDX6, RBM27, PCDHGB4, BOD1, CFAP36, NOS1, FAT2, AFTPH, SPTLC2, CNGA3, KATNBL1, PIRT, PPM1D, TOGARAM2, RELL2, EML2, CRHR1, SPPL3, CD36, IL4R, SDHA, AFF4, STARD7, KCNK12, UBE2D2, FAHD2A, SPMIP10, TAF1B, PCGF1, PCYOX1, PCDHA9, CACNB2, NWD2, MDN1, GDF7, NAGK, CBFA2T2, ADTRP, HMMR, SPTBN1, HAVCR1, CYFIP2, NRBP1, HTR7, ADRB2, ECRG4, IFT54, MPPED2, PROB1, SLC9A9, C1D, GNPDA1, SEPHS1, VAMP5, SIMC1, HIVEP1, SPART, REG1B, SNX17, SIL1, ARID5B, ABCG8, KCNIP4, ARL10, RPIA, RNF44, ARHGAP26, DGUOK, PCDHGA5, IQGAP2, SEC16B, COBL, FOXB1, CRIPT, HSD17B4, SUPT7L, ATRAID, POLE4, KATNAL1, ABCB5, MAPRE3, FEZ2, DLGAP2, HPCAL1, AFG2A, BASP1, CCDC142, SPECC1, FGF13, DTWD2, ANKH, MYO9A, MACROH2A1, EHD3, ITK, C5orf47, PARP4, WWC1, KIF16B, IMMT, MBOAT2, ERC1, ATP6V1B1, ZNF451, SLC34A1, RCN1, CNGB1, LOX, SLC4A9, EGFR, RGSL1, FAM135A, SLC25A48, RFWD3, OXR1, ASAP2, TTLL6, TRAPPC11, IGF1R, ZCCHC7, PHAX, SENP5, CSNK1G3, HCK, GOLGA4, PCDHGA4, CACNG3, RGPD3, STK32A, SH3PXD2B, DRC10, ZNF300, MSH6, HMCN1, CLDN3, PCDHGA12, RGPD2, SIPA1L3, ITGBL1, VPS37D, FSIP2, CYP4X1, PCDHGA2, PIK3R4, CYGB, USP39, TXNDC15, CGREF1, INSYN2B, C5orf46, VIT, DOCK5, LIG1, TMEM214, CNTN4, NR3C2, TP53I3, A2ML1, ADAMTS12, MYH14, PEAK1, PCDHGC3, FOXP1, NDFIP1, C2orf78, TRABD2A, SLC35A4, KIF20A, RSF1, CCDC88A, DPYSL5, CLTB, GABRA6, ERLEC1, MAP4K3, EMILIN1, CD14, EPN2, PDZD2, TCOF1, ZNF407, PCDHA1, MOGS, KRCC1, DELE1, GNLY, APBA2, FAM135B, PUS10, ATP2B1, DND1, SEC14L1, PAIP2, EIF5B, LRSAM1, AKAP19, DUSP2, KCND2, EGR1, DMXL1, ECPAS, PLSCR3, NRDC, TANGO6, PCDHGA7, HDAC9, PHF3, UBR1, SPOCK1, CHST10, SULT6B1, PRADC1, SLC3A1, SLC67A2, GABRA1, ATM, OTX1, GRXCR2, HAND1, SPDYA, LEAP2, LRGUK, RPL31, XTBD1, ATAD2B, DOCK3, TMEM150A, CYP26B1, LRATD1, RHOA, HEG1, GCFC2, ACTG2, FTMT, MICAL3, HSPA4, SMYD1, FBXW11, APOB, BIRC6, PLEK, ZNF638, SCGB3A2, MAT2B, CCNI2, CD8B, HEATR5B, CSNK1A1, LVRN, CARD11, MAN1A1, COLEC11, VAMP8, TMEM232, EBF1, DDX46, TBC1D5, EIF4G3, SMC6, TEKT4, CA13, PHF20, UPF2, CLHC1, CIRSR, PTRHD1, CTNNA1, VSNL1, HK3, DQX1, ABTB3, KANSL3, MGAM2, RNF103, CACNA1E, GKN1, RNGTT, ID2, SLC36A2, ACTR1B, RHOQ, ATP10B, MAP4K4, TGFBI, CCNG1, KCNMB1, TGFBRAP1, PCDHGA3, IL4, STRN, OSBPL1A, RANBP17, TGOLN2, GRIA4, TRIM36, NTAQ1, TSPAN9, TNIP1, NSUN5, TCF7, FAM194C, HARS1, FHL2, MYO3B, HDAC3, GM2A, GTF3C2, EFR3B, PLGLB2, CD207, ABHD1, IRGM, GREB1L, BMPR1B, ANKRD18A, EFCAB9, LYG1, BRD8, BMP6, CPAMD8, MSH2, PCDHGA8, SNRPF, WWC2, CALM2, TTC1, TLN2, LTF, RFX8, RETSAT, SPINT2, NKAIN3, CIMIP6, LXN, IL18RAP, HRH2, TTC39A, PANK3, EML6, PCDHB10, CCDC12, THOC3, PCDHB5, DLG5, MGAT4D, BMPER, MLH3, SYNPO, POLR1B, CMPK2, SPATA24, RASGRP3, DOK3, PDIA5, ANKRD39, ARSF, ENPP1, NTSR2, DMD, PRKCE, OLA1, CCDC158, OSTN, FAM13A, TET3, ANTXR1, LOXL3, GRPEL2, TRIM13, RASGRF1, DDX41, KNTC1, LIPT1, HADHB, EPHA6, SAV1, ADAM19, PCDHGA9, FZD9, SEPTIN8, TSLP, WNT8A, MAL, DRD1, MLXIPL, RPS27A, DCTN4, CALCRL, DERL2, TNFAIP8, KIF4B, PATJ, RBM22, CPLX2, MED27, SLC25A2, NCOA1, SLC23A1, HARS2, SANBR, TDRD3, ZNF490, COBLL1, APC, APBB3, CD8A, RAB1A, MTA3, PCMT1, ANKRD36, MCFD2, UBE2N, ABHD11, SH3TC2, PCDHB2, NAV2, GPHN, GARIN3, GRIN2B
